Paper: PMC10334300
Gene lists read by software from the paper's tables and supplementary files (Rummagene). Names were converted to human gene symbols, whatever the organism studied; row order is not kept.

Column: MDS-38-604.nxml-TABLE_4-Unnamed_1
Genes (5): BRIP1, CRHR1, MAP4K4, MAPT, RETREG3
